Paper: PMC8352835
Source: Rummagene, which extracts columns of genes from supplementary tables. Genes are given as human symbols even where the study used another organism, and not in the table's order.

Column: 417_2021_5214_MOESM1_ESM.docx-2-Gene_symbol
Caption: The amount of miRNA per sample in all cases was in the range of **1**  Supplementary file1 (DOCX 810 KB)
Genes (63): CASP3, HEYL, ARID2, PHLDA2, TNFSF14, CYP1B1, OCRL, CCND2, TP53, VAV3, LRRC8A, KIAA1549, PRNP, TGFBR1, HCAR1, PDIK1L, EP300, SQSTM1, PLA2G4A, B3GALNT2, YAP1, JMJD1C, RAN, WNK1, PDK1, CEP57, CBS, TRPM3, CDKN1A, CDKN1B, IL2RA, BICC1, AKT1, SFRP1, SOD2, MFN2, MAGT1, STIP1, CPAP, LMX1B, TFAP2B, CDK9, BCL2, LIMK1, NDUFB11, ETS1, FZD4, PIK3R1, SKIC3, FRS2, PAK5, TAF8, IMPDH1, TXNIP, ANGPTL7, SMAD4, HIF1A, MRTFB, DHCR7, HSP90B1, ANTXR1, NGFR, BCL2L1

Column: 417_2021_5214_MOESM1_ESM.docx-3-Gene_symbol
Caption: The amount of miRNA per sample in all cases was in the range of **1**  Supplementary file1 (DOCX 810 KB)
Genes (75): SALL1, WNK1, STAT3, PIK3R1, SETD5, SLC4A4, NHS, DNAJC24, DPYSL5, ADRB2, PRPF3, MAPK10, MAPT, AGBL5, CADM2, BAK1, MMP2, ABO, ARID2, CYGB, CYP1B1, VAV3, NMNAT3, PEX2, WT1, SNCA, USH2A, ELAVL2, PRDX6, ARHGEF12, MAPK9, DMXL1, TFAP2B, ETS1, ADAMTSL1, CLRN1, USP9X, THSD7A, DBN1, ABCA1, DHDDS, TBC1D20, PTPN9, JMJD1C, LTBP2, SUFU, XPR1, PIK3CG, TGFBR1, IGF1, THBS1, BMP2, ELN, ERG, COL1A1, SIGMAR1, EDNRA, CUX1, PLXNA2, IMPDH1, PIK3CD, LRRC8A, CDKN1B, AMT, DCLK1, PDIK1L, CREB1, XYLT1, PSD, FRS2, DAG1, ARL3, DOK5, DOCK3, CYP2B6
